Paper: PMC4417027
Gene lists read by software from the paper's tables and supplementary files (Rummagene). Names were converted to human gene symbols, whatever the organism studied; row order is not kept.

Column: nihms674183.pdf-1-Kinase_1
Genes (6): FGFR4, INSR, JAK2, JAK1, IGF1R, JAK3

Column: nihms674183.pdf-1-Kinase_3
Genes (5): TYK2, ZAP70, ROCK2, SYK, RET
